Gene lists read by software from the paper's tables and supplementary files (Rummagene). Names were converted to human gene symbols, whatever the organism studied; row order is not kept.

Genes (2194): A2ML1 AADACL2 AAMP AASS ABCA12 ABCC1 ABCD3 ABCF1 ABHD17B ABHD17C ABHD5 ABI1 ABITRAM ABLIM1 ABRACL ACAA2 ACAD8 ACAD9 ACADM ACAT2 ACER1 ACLY ACOT13 ACOX1 ACOX3 ACP1 ACP3 ACP5 ACP7 ACRV1 ACSL1 ACTR1A ACTR2 ACTR3 ACTR6 ADA2 ADAM23 ADAMDEC1 ADAP1 ADAP2 ADGRL2 ADH7 ADIPOR1 ADIPOR2 ADK ADRM1 AEN AFAP1L2 AFDN AFF4 AGA AGPAT5 AGTRAP AHCY AIF1 AIG1 AIM2 AK2 AKIRIN2 AKR1B10 AKR1B15 AKR1C2 AKT1S1 AKTIP ALAS1 ALDH1A1 ALDH1A3 ALDH3B2 ALDH5A1 ALDH7A1 ALDOA ALG14 ALG8 ALOX12B ALOX5AP ALOXE3 AMD1 AMMECR1 AMPD3 ANGPTL4 ANK3 ANKRD22 ANKRD54 ANO10 ANO8 ANP32B ANXA1 ANXA3 ANXA9 AP1M2 AP1S3 AP2S1 AP3B1 AP4B1 AP5M1 APEX2 APIP APOBEC3A APOBEC3B APOL1 APOL2 APOL4 APOL6 APPL1 APPL2 ARAP2 ARF3 ARF4 ARG1 ARG2 ARHGAP32 ARID1A ARID5B ARL1 ARL11 ARL5A ARL8B ARLN ARMH3 ARPC1A ARPC3 ARPC4 ARRDC1 ARRDC4 ARSF ASAP3 ASL ASNSD1 ASPRV1 ATF4 ATF6 ATG13 ATG2A ATG3 ATG5 ATG9B ATOSA ATOX1 ATP10B ATP12A ATP13A3 ATP13A4 ATP1B1 ATP2C1 ATP5F1A ATP5F1B ATP5F1C ATP5F1E ATP5MC2 ATP5MC3 ATP5MF-PTCD1 ATP5MG ATP5MJ ATP5MK ATP5PB ATP5PD ATP5PF ATP5PO ATP6AP2 ATP6V0B ATP6V0C ATP6V1A ATP6V1C2 ATP6V1D ATP6V1E1 ATP6V1F ATP6V1G1 ATP6V1H ATXN7L1 AZGP1 B3GNT5 B9D1 BBIP1 BBLN BBS7 BCL10 BCL2A1 BCL2L1 BCL3 BDH1 BDKRB2 BDNF BET1 BEX3 BICDL2 BIRC3 BLMH BLNK BLOC1S2 BLVRB BLZF1 BMAL2 BMPR1B BNIP1 BNIP3 BNIP3L BOLA3 BORA BORCS6 BPIFC BRCC3 BRD7 BRIX1 BRK1 BSDC1 BTBD10 BTBD3 BTD BTF3 BTF3L4 BUD31 BZW1 BZW2 C12orf56 C14orf119 C15orf62 C17orf67 C19orf53 C1orf116 C1orf54 C3orf70 C6orf132 C6orf15 C6orf62 C7orf57 C8orf76 C9orf85 CACNB4 CACYBP CALM3 CALML3 CALML5 CALR CAMK2D CAMP CAMTA1 CANX CAP1 CAPN1 CAPZA1 CARD14 CARD18 CARD6 CARHSP1 CASP1 CASP10 CASP14 CASP4 CASP5 CASP7 CASP8 CAST CBFB CBLL1 CBX2 CBX3 CCAR1 CCDC142 CCDC167 CCDC186 CCDC25 CCDC43 CCDC51 CCDC69 CCDC85C CCDC9 CCDC9B CCL20 CCL3 CCL4 CCL8 CCNB1 CCNC CCNF CCNG2 CCNH CCT2 CCT3 CCT5 CCT7 CCT8 CD164 CD2 CD24 CD274 CD2AP CD36 CD3G CD48 CD55 CD68 CD83 CDC123 CDC37 CDC42 CDC42SE1 CDC45 CDC50A CDC50B CDC6 CDH26 CDH3 CDK1 CDK7 CDKN3 CDSN CEACAM5 CEACAM6 CEBPG CENPE CENPN CENPO CERS3 CES2 CES5A CETN2 CFAP45 CFB CFLAR CH25H CHAC1 CHAC2 CHCHD1 CHCHD4 CHCHD5 CHCHD7 CHI3L1 CHI3L2 CHMP1B CHMP2B CHMP5 CHORDC1 CHRNA9 CIAO1 CIAO2A CIAO2B CIAPIN1 CITED2 CITED4 CKAP4 CKS2 CLCA2 CLCN3 CLDN12 CLDN17 CLDN7 CLEC2D CLEC5A CLEC7A CLINT1 CLIP1 CLK1 CLN8 CLPX CMAS CMKLR2 CMPK1 CNDP2 CNEP1R1 CNFN CNGB1 CNIH1 CNIH4 CNN3 CNNM4 CNOT1 CNOT11 CNOT6 CNST COA1 COA4 COA6 COG6 COMMD1 COMMD7 COPA COPB1 COPB2 COPS2 COPS3 COPS5 COPZ1 COQ10B COTL1 COX16 COX17 COX20 COX4I1 COX5B COX6A1 COX6B1 COX6C COX7A2 COX7B COX7C COX8A COXFA4 COXFA4L3 CPA4 CPEB4 CPPED1 CPT1C CRABP2 CRCT1 CREBZF CREG1 CRIPT CRISP3 CROT CSK CSNK1A1 CSNK2B CSRNP1 CST3 CST7 CSTA CSTB CTH CTNND1 CTNS CTSA CTSB CTSC CTSD CTSL CUL2 CWC15 CWC27 CWH43 CXCL1 CXCL11 CXCL13 CXCL17 CXCL8 CXCR2 CXCR4 CYB5A CYB5R2 CYB5R4 CYBB CYCS CYLD CYP27C1 CYP2C18 CYP2E1 CYP4F2 CYP4F22 CYP4F8 DAGLB DAPP1 DARS1 DBI DCAF13 DCAF8 DCPH1 DCTN5 DCTN6 DCUN1D1 DCUN1D3 DDAH2 DDOST DDX18 DDX21 DDX39A DDX3X DDX46 DDX52 DDX54 DDX60 DDX60L DEDD2 DEFB1 DEFB4A DENND2D DENR DEPDC1B DERL1 DERL2 DFFA DHCR7 DHRS1 DHRS7 DHRS9 DIO2 DKC1 DLD DLG3 DMKN DNAJA1 DNAJA2 DNAJB1 DNAJB11 DNAJB6 DNAJC15 DNAJC5 DNAJC7 DNASE1L2 DNASE1L3 DNPEP DNTTIP2 DOCK8 DOCK9 DOP1B DPCD DPH3 DRG1 DSC1 DSC2 DSG3 DTX3L DUOX1 DUOXA1 DUOXA2 DUSP11 DUSP14 DUSP18 DUSP2 DUSP3 DUSP5 DUSP6 DYNC1I2 DYNLT1 DYNLT3 DYRK4 EBNA1BP2 EBP ECE2 ECHDC1 EDARADD EDEM1 EDEM3 EDF1 EEF1B2 EEF1E1 EEF1G EFCAB14 EGLN3 EGR1 EGR3 EHD1 EHD4 EHF EI24 EIF2B1 EIF2S1 EIF2S2 EIF3A EIF3D EIF3I EIF3J EIF3K EIF4A1 EIF4A3 EIF4E EIF4E2 EIF4G2 EIF4G3 EIF4H EIF5 EIF5A EIF5B EIF6 ELF3 ELF5 ELK3 ELL2 ELMOD2 ELOB ELOC ELOVL1 ELOVL4 ELOVL7 ELP5 ELP6 EMB EMC2 EMC3 EMG1 ENDOU ENKUR ENO1 ENSA ENTPD7 ENY2 EOLA2 EPB41L3 EPB41L5 EPGN EPHA4 EPHX3 EPN3 EPRS1 EPS8L1 ERBB3 ERCC1 EREG ERH ERO1A ERP44 ERV3-1 ESPL1 ESRP1 ESRP2 ESYT3 ETFA ETFDH ETHE1 EVL EXOC3 EXOSC3 EXOSC4 EYA2 FAAH2 FABP5 FADS6 FAM110C FAM135A FAM162A FAM25A FAM32A FAM43A FAM43B FASTKD1 FAXDC2 FBXO22 FBXO4 FBXO45 FBXO46 FBXW11 FCGR2A FCGR3A FCHO2 FCHSD1 FDFT1 FDPS FEM1C FETUB FFAR2 FGFBP1 FGFR1OP2 FH FIRRM FKBP15 FKBP2 FKBP3 FKBP9 FKBPL FLG FLRT3 FLVCR2 FMO2 FNBP1 FNTA FOSB FOSL1 FOSL2 FOXRED2 FPR1 FPR3 FRMD8 FRMPD1 FTSJ1 FUNDC2 FUOM FURIN FUS FUT2 FUT3 FXN FXYD5 FYTTD1 G3BP1 G6PD GABARAPL2 GABPA GABRA4 GALE GALNT6 GAPDH GART GAS7 GATB GBA1 GBA2 GBP1 GBP2 GBP3 GBP4 GBP6 GCH1 GDA GDAP2 GDE1 GDPD3 GEMIN2 GEMIN6 GFOD2 GGCT GGCX GGH GHITM GID8 GINS3 GJA1 GJB2 GJB6 GK GLA GLB1L3 GLRX GLTP GLUL GM2A GNA15 GNAI3 GNG5 GNL2 GNL3 GNLY GNPNAT1 GOLGA4 GOLGA7B GOLT1B GON7 GORASP2 GOSR2 GOT1 GOT2 GPAT4 GPATCH4 GPCPD1 GPLD1 GPR107 GPR137B GPR15LG GPR183 GPR68 GPR87 GPSM1 GPT2 GPX2 GPX3 GRAMD1C GRHL1 GRHL3 GRPEL1 GRPEL2 GSDMA GSTA4 GSTM4 GSTP1 GSTZ1 GTF2E1 GTF2H1 GTF3C6 GTPBP2 GTPBP4 GYG1 GYS1 GZMA GZMB H1-0 H1-1 H2AC6 H2AJ H2AX H2AZ1 H2BC11 H2BC18 H2BC5 H2BC9 H4C16 HADHB HAL HAPSTR1 HARS1 HARS2 HAS3 HAX1 HBEGF HCAR2 HCAR3 HCCS HDAC1 HDAC2 HDDC2 HEATR5A HEPHL1 HERC4 HERC6 HIF1A HIGD1A HIKESHI HILPDA HIP1R HJURP HK2 HM13 HMGCR HMGCS1 HMGN5 HMMR HMOX1 HMOX2 HNRNPA2B1 HNRNPA3 HNRNPF HNRNPH2 HNRNPL HOXD11 HPGD HPS5 HPSE HR HSBP1 HSD17B2 HSD17B4 HSP90B1 HSPA13 HSPA14 HSPA4L HSPA5 HSPA8 HSPA9 HSPB8 HSPBP1 HSPD1 HSPE1-MOB4 HTR3A HUS1 HYAL4 HYLS1 HYPK ID1 IDE IDH1 IDH3A IDO1 IER2 IER3IP1 IER5 IFFO2 IFI16 IFI27 IFI27L2 IFI44 IFI44L IFI6 IFIH1 IFIT1 IFIT3 IFITM1 IFITM10 IFNGR1 IFRD1 IGFL1 IK IKBKE IL13RA1 IL17A IL17F IL19 IL1B IL1R2 IL1RN IL22RA2 IL23A IL34 IL36A IL36B IL36G IL36R IL36RN IL4R IL7R ILF2 ILRUN IMMT INA INHBA INO80C INPP4B INTS13 IPPK IRAK1 IRF2BPL IRF7 ISG15 ISG20 ITGAE ITGAM ITPKC ITPRID1 IVL JMJD1C JMJD7 JMJD7-PLA2G4B JMY JPT1 JUNB KARS1 KATNA1 KATNB1 KATNBL1 KBTBD2 KCNJ15 KCNK1 KCNK6 KCTD10 KCTD11 KCTD4 KCTD5 KCTD9 KGD4 KIAA0513 KIAA0753 KIAA0930 KIF13B KIF1B KIF20B KIFC3 KLB KLHL18 KLK10 KLK11 KLK13 KLK5 KLK6 KLK7 KLK8 KLK9 KLRB1 KNOP1 KNSTRN KPNA2 KPNA4 KPRP KRABD5 KRT16 KRT17 KRT23 KRT37 KRT6A KRT6B KRT6C KRT7 KRT73 KRT75 KRT78 KRT79 KRT80 KRTDAP KYAT3 KYNU LAD1 LAIR2 LAMP2 LAMTOR2 LAMTOR5 LAP3 LARP1 LARP7 LAS1L LCE1B LCE1F LCE2A LCE3A LCE3C LCE3D LCE3E LCN2 LDHA LEO1 LEPR LEPROTL1 LGALS8 LGMN LIMS1 LINS1 LIPA LIPH LIPM LITAF LLPH LMAN1 LMNB2 LMO7 LNX1 LPAR6 LPCAT2 LPIN3 LPXN LRATD1 LRG1 LRP10 LRR1 LRRC20 LRRC49 LRRC59 LRRC61 LRRC8A LRRC8B LSG1 LSM12 LSM5 LTB4R LTBR LTF LUC7L3 LY6G6C LYAR LYNX1 LYPD2 LYPD3 LYPD5 LYPLA1 LYRM1 LYSET LYSMD3 MACROH2A1 MAGOH MAGOHB MANF MANSC1 MAP1LC3A MAP2K3 MAP3K8 MAP3K9 MAPK13 MAPK6 MAPK8 MAPKAPK3 MARCHF5 MARCHF7 MAST4 MASTL MATR3 MB21D2 MCEE MCFD2 MCL1 MCTS1 MCUR1 MDH1 ME1 MEAF6 MECOM MED18 MED20 MED31 MED8 MED9 MELK MEMO1 MESD METAP1 METTL2B METTL4 METTL8 MFAP1 MFHAS1 MFN1 MFSD11 MFSD2B MFSD6 MGST1 MIA2 MICOS10 MID1 MIEN1 MIER1 MINPP1 MIS12 MITD1 MIX23 MKKS MLX MMADHC MMP12 MNMIP1 MOB4 MORF4L2 MORN2 MOSPD1 MPC1 MPDU1 MPHOSPH10 MPHOSPH6 MPRIP MPZL2 MPZL3 MROH6 MRPL13 MRPL14 MRPL15 MRPL17 MRPL19 MRPL20 MRPL21 MRPL22 MRPL27 MRPL30 MRPL32 MRPL35 MRPL36 MRPL39 MRPL42 MRPL46 MRPL47 MRPL50 MRPL51 MRPL52 MRPS10 MRPS11 MRPS12 MRPS15 MRPS16 MRPS18C MRPS22 MRPS25 MRPS28 MRPS33 MRPS35 MRPS7 MRRF MRS2 MSH3 MSL3 MSRB1 MTCH2 MTF1 MTHFD2 MTO1 MTREX MUCL1 MX1 MX2 MXD1 MYCBP MYH9 MYL12B MYL5 MYO1E MYO6 MYZAP MZT2B N4BP1 NAA10 NAA20 NAA38 NAA50 NABP1 NACA NADSYN1 NAE1 NAGK NAMPT NAPA NAPG NARF NARS1 NASP NAV3 NCBP1 NCCRP1 NCF2 NCK1 NCOA4 NCOA7 NDC80 NDP NDRG4 NDST1 NDUFA1 NDUFA12 NDUFA13 NDUFA2 NDUFA6 NDUFA7 NDUFA9 NDUFAB1 NDUFAF2 NDUFAF4 NDUFAF5 NDUFB1 NDUFB3 NDUFB4 NDUFB9 NDUFC1 NDUFC2-KCTD14 NDUFS4 NDUFS5 NDUFS6 NDUFV3 NEMF NES NEU2 NFE2 NHP2 NIFK NIP7 NIPA2 NIT2 NKG7 NLRP10 NLRX1 NME2 NMI NOAZFP NOD2 NOLC1 NOP10 NOP16 NOP56 NOP58 NPAP1 NPEPPS NPM1 NPR2 NR2F6 NRBF2 NRIP1 NSDHL NSG1 NSRP1 NT5C3A NTHL1 NUBP1 NUCB2 NUDT2 NUDT4 NUDT5 NUP88 OAS1 OAS2 OAS3 OASL OCLN ODF2L ODR4 OLFM1 ORC4 ORMDL2 OSBPL1A OSER1 OSTC OSTF1 OTUB1 OTUB2 OVOL1 OXCT1 OXNAD1 P2RY11 P4HB PA2G4 PACC1 PADI1 PAEP PAIP2 PAK1IP1 PANK1 PAQR5 PAQR7 PARP12 PARP9 PARPBP PCDH1 PCGF1 PCID2 PCLAF PCMT1 PCMTD2 PCNX3 PCSK6 PCYT1A PDCD10 PDCD5 PDCD6 PDCL PDCL3 PDGFA PDHA1 PDHB PDIA3 PDIA4 PDIA6 PDXK PDZD11 PDZK1IP1 PET100 PEX11A PEX13 PEX2 PEX3 PFKFB2 PGAM1 PGAM2 PGAP2 PGD PGK1 PGLYRP4 PGM2 PGM3 PGRMC1 PHACTR4 PHB1 PHETA1 PHLDA2 PHTF2 PI3 PI4K2A PIGA PIGF PIGH PIGO PIGV PIK3C3 PIK3R2 PINX1 PIP5K1A PIR PITHD1 PITPNB PLA2G2F PLA2G3 PLA2G4D PLA2G4E PLA2G7 PLAT PLAUR PLBD1 PLCD1 PLCD3 PLCG1 PLCG2 PLD2 PLEK PLEKHA2 PLEKHB2 PLEKHG1 PLGRKT PLIN5 PLPP5 PLRG1 PLS3 PLSCR1 PML PMM2 PMVK PNLIPRP3 PNP PNPLA1 PNPLA8 PNPO PNRC2 PODNL1 POF1B POLB POLR1B POLR1H POLR2F POLR2H POLR3B POLR3G POMP PON1 PON2 PPARD PPDPF PPIA PPIB PPIC PPIF PPIG PPIL1 PPL PPP1CB PPP1R12C PPP1R7 PPP2CA PPP2R1B PPP2R2C PPP2R5C PPP6C PPP6R1 PPT2 PRCP PRDM1 PRDX1 PRDX5 PRDX6 PRELID1 PRELID3B PREPL PRICKLE4 PRKCH PRKRIP1 PROCR PROM2 PRORP PRP4K PRPF40A PRR14L PRR9 PRRC1 PRRC2C PRRG4 PRSS22 PRSS27 PRSS3 PRSS53 PRSS8 PSENEN PSG2 PSG4 PSG7 PSMA1 PSMA2 PSMA3 PSMA4 PSMA5 PSMA6 PSMA7 PSMB1 PSMB10 PSMB2 PSMB3 PSMB4 PSMB5 PSMB6 PSMB7 PSMC1 PSMC2 PSMC3 PSMC4 PSMC5 PSMC6 PSMD1 PSMD10 PSMD11 PSMD12 PSMD13 PSMD14 PSMD2 PSMD3 PSMD6 PSMD7 PSMD8 PSME1 PSME2 PSME3IP1 PSORS1C2 PTAFR PTCD3 PTER PTGER3 PTGES3 PTP4A1 PTPN2 PTPN22 PTPRB PTPRE PTRH2 PTS PUDP PUS3 PUSL1 PXMP4 PYCARD PYDC1 PYGL QPCT QSOX1 R3HCC1L RAB10 RAB11A RAB18 RAB1A RAB24 RAB25 RAB27B RAB31 RAB35 RAB38 RAB3IP RAB4A RAB5A RAB5IF RAB7A RABGEF1 RABGGTA RABIF RABL3 RAC2 RAD23B RAET1G RALGAPA2 RAMAC RAN RANBP10 RARS1 RASA4 RASAL1 RASSF1 RASSF5 RBBP6 RBIS RBM25 RBM39 RBM41 RBM45 RBM47 RBM4B RBM8A RCBTB2 RCC1 RCOR1 RDH11 RDH12 RDH16 REEP4 RELCH RER1 RESF1 RGS1 RGS10 RGS2 RGS20 RHCG RHEX RHOA RIDA RIGI RINT1 RIPK4 RIT1 RLIG1 RMDN1 RNASE7 RND1 RND3 RNF11 RNF111 RNF139 RNF149 RNF170 RNF181 RNF2 RNF222 RNF223 RNF31 RPA1 RPE RPF1 RPF2 RPGR RPIA RPL10 RPL11 RPL13 RPL14 RPL15 RPL17 RPL21 RPL22 RPL23A RPL27 RPL27A RPL31 RPL34 RPL35A RPL36 RPL36A-HNRNPH2 RPL36AL RPL37 RPL41 RPL6 RPL7 RPL7A RPL7L1 RPLP0 RPN1 RPN2 RPP14 RPP40 RPRD1A RPS15 RPS15A RPS19 RPS21 RPS23 RPS27A RPS4X RPS5 RPS6KA4 RPS7 RPS8 RPTN RPUSD3 RRM1 RRP15 RSAD2 RSRC2 RSU1 RTCB RTN4 RTP4 RUFY1 RWDD4 S100A11 S100A12 S100A16 S100A2 S100A7 S100A7A S100A8 S100A9 S100P SACK1A SACK1G SAMD15 SAMD9 SAMHD1 SAMSN1 SAR1A SAR1B SARNP SASS6 SBDS SBNO2 SBSN SCAMP1 SCD SCEL SCFD1 SCLT1 SCLY SCNN1A SCNN1D SCO2 SDCBP2 SDF2 SDHAF2 SDHAF3 SDHB SDHD SDR16C5 SDR42E1 SDR9C7 SEC11C SEC14L1 SEC14L2 SEC22B SEC23B SEC31B SEC61B SEC61G SECISBP2L SEL1L SELENOF SELENOS SELENOT SERBP1 SERPINA1 SERPINA3 SERPINA9 SERPINB1 SERPINB13 SERPINB2 SERPINB3 SERPINB4 SERPINB6 SERPINB7 SERPINB8 SERPINB9 SERTAD1 SESN2 SET SETD3 SF3B3 SF3B5 SF3B6 SFN SFT2D2 SFXN4 SGK1 SGK2 SGSM3 SH2D4A SH3BGRL2 SH3BGRL3 SH3BP5L SH3KBP1 SHC1 SHC4 SHLD1 SHOC1 SHPK SIAH1 SIRAL1 SKA2 SKIC8 SLA SLAMF7 SLC10A6 SLC11A2 SLC15A1 SLC16A1 SLC16A10 SLC16A6 SLC19A3 SLC23A2 SLC24A3 SLC25A12 SLC25A17 SLC25A25 SLC25A44 SLC25A5 SLC26A9 SLC27A4 SLC28A3 SLC30A6 SLC31A1 SLC31A2 SLC35A4 SLC35B1 SLC35D4 SLC37A2 SLC38A1 SLC39A11 SLC39A2 SLC39A6 SLC39A7 SLC3A2 SLC41A1 SLC4A11 SLC50A1 SLC5A1 SLC61A1 SLC6A14 SLC71A1 SLC71A2 SLC7A11 SLC7A5 SLC7A8 SLIRP SLMAP SLPI SLURP1 SMAP1 SMARCAD1 SMDT1 SMIM12 SMIM14 SMIM5 SMOX SMPD1 SMPD3 SNAP29 SNRNP35 SNRPD1 SNRPD3 SNRPF SNRPG SNU13 SNX13 SNX20 SNX24 SNX3 SNX6 SNX9 SOD2 SORT1 SOWAHC SOX11 SOX7 SP1 SPA17 SPATA24 SPATA6L SPCS1 SPCS2 SPCS3 SPHK1 SPINK5 SPINK6 SPINK7 SPIRE1 SPNS2 SPP1 SPPL2B SPRR1A SPRR1B SPRR2A SPRR2B SPRR2D SPRR2E SPRR2F SPRR2G SPRR3 SPRR4 SPRTN SPRYD4 SPRYD7 SPSB3 SPTBN5 SPTLC1 SPTLC2 SPTLC3 SPTSSA SPTSSB SPTY2D1 SQLE SQOR SRD5A3 SREK1 SREK1IP1 SRGN SRP19 SRP54 SRP68 SRP72 SRP9 SRPK1 SRPRB SRSF3 SRSF6 SRSF7 SRXN1 SS18 SS18L2 SSBP1 SSNA1 SSR1 SSR3 SSU72 ST6GALNAC1 STAG2 STAM STAM2 STARD4 STAT1 STAT3 STAU2 STEAP1B STEAP3 STEAP4 STK38L STMP1 STN1 STPG1 STS STT3B STX12 STX3 STX5 STXBP6 STYXL1 SUB1 SUCLA2 SUCLG1 SUCO SUGT1 SULT2B1 SUMO3 SUPT3H SUPT6H SURF4 SUSD6 SWI5 SYK SYNCRIP SYTL1 TAB1 TAF13 TAF15 TAGLN3 TALDO1 TANGO6 TANK TAOK1 TARS1 TBC1D23 TBCA TBXAS1 TC2N TCAF2 TCEAL8 TCEAL9 TCN1 TCP1 TCP11L2 TDG TDP2 TEC TEFM TET2 TEX2 TFB2M TFG TGDS TGFA TGFBR1 TGM1 TGM3 TGM5 TGM6 THAP9 THEM5 THEM6 TIAM1 TIGAR TIMCC TIMM10 TIMM13 TIMM17A TIMM50 TIMM8A TIMM8B TIMMDC1 TINF2 TIPIN TIPRL TJP1 TJP2 TLE3 TM4SF1 TM4SF19 TM7SF2 TM9SF1 TMA7 TMBIM6 TMC5 TMCC1 TMCO1 TMED10 TMED2 TMED3 TMED5 TMEM125 TMEM126A TMEM126B TMEM135 TMEM154 TMEM165 TMEM167A TMEM171 TMEM182 TMEM185B TMEM208 TMEM33 TMEM38B TMEM40 TMEM41A TMEM45A TMEM45B TMEM50A TMEM51 TMEM60 TMEM65 TMEM69 TMEM79 TMEM86A TMOD3 TMPRSS11D TMPRSS11F TMPRSS13 TMPRSS4 TNFAIP2 TNFAIP8 TNFSF10 TNIP1 TNIP3 TNPO1 TOLLIP TOM1 TOM1L1 TOMM22 TOMM34 TOMM5 TOP1 TOX4 TPBG TPD52L1 TPD52L2 TPI1 TPM3 TPM4 TPMT TPRG1 TPRKB TPST2 TPT1 TPX2 TRA2B TRAF3IP2 TRAM1 TRAPPC13 TRAPPC2L TRAPPC3 TRAPPC6B TREM1 TREX2 TRIAP1 TRIM13 TRIM16 TRIM21 TRIM22 TRIM25 TRIM38 TRIM69 TRMT10A TRMT112 TRMT13 TRPS1 TRPT1 TRPV3 TRUB1 TSC22D2 TSFM TSLIG1 TSLIG3A TSN TSPAN17 TSPAN6 TSPO TST TTC1 TTC22 TTC39A TTC39B TTC9 TUBB2A TUBB6 TUBG1 TUG1 TUT7 TWF1 TXN TXNDC17 TXNDC5 TXNDC9 TXNL1 TXNL4B TXNRD1 TYMP TYRO3 UACA UBA6 UBAP1 UBB UBC UBE2A UBE2D3 UBE2E1 UBE2E2 UBE2G1 UBE2G2 UBE2H UBE2I UBE2J2 UBE2K UBE2L3 UBE2L6 UBE2M UBE2N UBE2T UBE2V2 UBL3 UBL5 UBLCP1 UBR4 UCHL3 UEVLD UFD1 UFM1 UGCG UGP2 UGT1A7 UGT1A8 UMPS UNC93A UPF2 UPF3B UPP1 UQCR10 UQCR11 UQCRB UQCRC2 UQCRFS1 UQCRH UQCRQ USO1 USP18 USP2 USP3 USP38 USP8 UTP11 UTP14A UTP15 UTP3 UTP4 UTP6 UXS1 VAPA VCF2 VCP VDAC1 VDAC2 VDAC3 VEGFA VMP1 VN1R2 VNN1 VPS25 VPS26A VPS37B VPS4B VRK2 VSIG10L VSNL1 VTA1 VTI1A VWA3A VWF WAC WARS1 WASHC3 WASL WDR1 WDR12 WDR20 WDR26 WDR33 WDR45 WDR53 WDR55 WFDC12 WFDC5 WHR1 WNT5A WRAP73 WTAP WWC1 WWTR1 XAF1 XDH XG XKRX XPO7 YIF1B YIPF1 YKT6 YOD1 YWHAB YWHAZ ZBTB7C ZBTB8B ZC3H12A ZC3H13 ZC3H15 ZCCHC10 ZCCHC17 ZCCHC9 ZDHHC13 ZDHHC21 ZDHHC6 ZFAND2A ZFAND6 ZFP36 ZMPSTE24 ZNF101 ZNF133 ZNF185 ZNF217 ZNF24 ZNF267 ZNF410 ZNF426 ZNF473 ZNF561 ZNF562 ZNF589 ZNF607 ZNF662 ZNF763 ZNF770 ZNF800 ZNF813 ZNHIT3 ZSCAN31 ZSWIM4 ZWILCH
Column: srep22745-s5.xls-f-Table_S4_Analysis_of_upregulated_genes_from_the_group-wise_comparison_of_PLvsPN_with_DAVID
Caption: Supplementary dataset 4

Genes (1496): AADACL2 AAMP ABCA12 ABCC1 ABCD3 ABCF1 ABHD17B ACAA2 ACAD8 ACAD9 ACADM ACER1 ACLY ACOX1 ACOX3 ACP1 ACP3 ACP7 ACTR1A ACTR2 ACTR6 ADAM23 ADAMDEC1 ADAP1 ADAP2 ADGRL2 ADK AEN AFF4 AGA AGPAT5 AGTRAP AIG1 AK2 AKIRIN2 ALG14 ALG8 ALOX12B ALOXE3 ANKRD22 ANKRD54 ANO10 ANO8 ANP32B AP1M2 AP1S3 AP2S1 AP4B1 AP5M1 APEX2 APIP APOBEC3A APOBEC3B APOL4 ARAP2 ARF3 ARF4 ARID1A ARID5B ARL1 ARL11 ARL5A ARL8B ARLN ARMH3 ARPC1A ARPC3 ASAP3 ASPRV1 ATF4 ATF6 ATG3 ATG9B ATP10B ATP12A ATP13A3 ATP13A4 ATP1B1 ATP2C1 ATP5F1A ATP5F1B ATP5F1C ATP5F1E ATP5MC2 ATP5MC3 ATP5MG ATP5MK ATP5PB ATP5PD ATP5PF ATP5PO ATP6V0B ATP6V0C ATP6V1A ATP6V1C2 ATP6V1D ATP6V1E1 ATP6V1F ATP6V1G1 ATP6V1H B3GNT5 BCL2A1 BDH1 BET1 BIRC3 BMAL2 BMPR1B BNIP1 BNIP3 BNIP3L BRCC3 BRIX1 BTF3 BUD31 BZW1 C15orf62 C17orf67 C1orf54 C6orf15 CACYBP CALML3 CALML5 CAMK2D CAMP CANX CAPN1 CAPZA1 CARD6 CASP1 CASP10 CASP14 CASP4 CASP5 CASP7 CASP8 CBFB CBLL1 CBX2 CBX3 CCDC51 CCL20 CCL3 CCL4 CCL8 CCNB1 CCNC CCNF CCNG2 CCNH CCT2 CCT3 CCT5 CCT7 CCT8 CD164 CD2 CD274 CD3G CD48 CD68 CD83 CDC42 CDC50A CDC50B CDC6 CDH26 CDH3 CDK1 CDK7 CDSN CEACAM5 CEACAM6 CENPN CENPO CES2 CETN2 CFAP45 CFB CFLAR CH25H CHCHD4 CHMP1B CHMP2B CHMP5 CHORDC1 CHRNA9 CIAO1 CIAPIN1 CITED2 CITED4 CKAP4 CLCA2 CLDN12 CLDN17 CLDN7 CLEC2D CLEC5A CLEC7A CLIP1 CLK1 CLPX CMKLR2 CMPK1 CNDP2 CNEP1R1 CNFN CNIH1 CNIH4 CNNM4 CNOT1 CNST COA1 COG6 COMMD7 COPA COPB1 COPB2 COPS2 COPZ1 COQ10B COTL1 COX16 COX17 COX20 COX4I1 COX5B COX6A1 COX6B1 COX6C COX7A2 COX7B COX7C COX8A COXFA4 CPA4 CPEB4 CPPED1 CPT1C CREBZF CREG1 CRISP3 CSK CSNK1A1 CSRNP1 CST3 CST7 CSTA CSTB CTSA CTSB CTSC CTSD CTSL CWC15 CWC27 CWH43 CXCL1 CXCL11 CXCL13 CXCL8 CXCR2 CYB5A CYBB CYLD CYP27C1 CYP2C18 CYP2E1 CYP4F2 CYP4F22 CYP4F8 DAGLB DAPP1 DARS1 DCAF13 DCAF8 DCTN5 DCTN6 DCUN1D1 DDOST DDX18 DDX21 DDX3X DDX46 DDX52 DDX54 DDX60 DDX60L DEDD2 DEFB1 DEFB4A DENR DERL1 DERL2 DFFA DHCR7 DHRS1 DHRS7 DHRS9 DKC1 DMKN DNAJA1 DNAJA2 DNAJB1 DNAJB11 DNAJB6 DNAJC15 DNAJC5 DNAJC7 DNPEP DNTTIP2 DOCK8 DOP1B DPH3 DRG1 DSC1 DSC2 DSG3 DTX3L DUOX1 DUOXA1 DUOXA2 DUSP11 DUSP14 DUSP18 DUSP2 DUSP3 DUSP5 DUSP6 DYNC1I2 DYNLT1 DYNLT3 DYRK4 EBNA1BP2 EBP EDEM1 EDF1 EFCAB14 EGLN3 EGR1 EGR3 EHD1 EHD4 EHF EIF2S1 EIF2S2 EIF3A EIF3D EIF3I EIF3J EIF3K EIF4A1 EIF4A3 EIF4E EIF4E2 EIF4G2 EIF4G3 EIF4H EIF5 EIF5B EIF6 ELF3 ELF5 ELK3 ELL2 ELOB ELOVL1 ELOVL4 ELOVL7 ELP5 EMB EMC2 EMG1 ENDOU ENO1 ENTPD7 ENY2 EPB41L3 EPB41L5 EPGN EPHA4 EPHX3 EPRS1 ERBB3 EREG ERO1A ERP44 ESPL1 ESRP1 ESRP2 ESYT3 ETFA ETFDH ETHE1 EXOSC3 EXOSC4 FAAH2 FADS6 FAM110C FAM162A FAM32A FASTKD1 FAXDC2 FBXO22 FBXO4 FBXO45 FBXO46 FBXW11 FCGR2A FCGR3A FDFT1 FEM1C FETUB FFAR2 FGFBP1 FH FKBP2 FKBP3 FKBP9 FKBPL FLRT3 FLVCR2 FMO2 FOSB FOSL1 FOSL2 FOXRED2 FPR1 FPR3 FRMD8 FRMPD1 FUS FUT2 FUT3 FXYD5 G3BP1 G6PD GABARAPL2 GABPA GABRA4 GALNT6 GAPDH GBA1 GBP1 GBP2 GBP3 GBP4 GBP6 GDA GDE1 GDPD3 GEMIN6 GFOD2 GGCX GHITM GK GLRX GLUL GNA15 GNAI3 GNL2 GNL3 GNLY GNPNAT1 GOLT1B GOSR2 GPAT4 GPR107 GPR137B GPR15LG GPR183 GPR68 GPR87 GPSM1 GRAMD1C GRHL1 GRHL3 GRPEL1 GRPEL2 GSDMA GSTA4 GSTM4 GSTP1 GSTZ1 GTF2E1 GTF2H1 GTF3C6 GTPBP2 GZMA GZMB H1-0 H1-1 H2AC6 H2AJ H2AX H2AZ1 H2BC11 H2BC18 H2BC5 H2BC9 H4C16 HARS1 HARS2 HAS3 HCCS HDAC1 HDAC2 HEPHL1 HERC4 HERC6 HIGD1A HJURP HK2 HM13 HMGCR HMGN5 HMOX2 HNRNPA2B1 HNRNPA3 HNRNPF HNRNPH2 HNRNPL HPSE HR HSBP1 HSD17B2 HSPA13 HSPA14 HSPA4L HSPA8 HSPA9 HTR3A ID1 IDH1 IDH3A IER3IP1 IFI16 IFI27 IFI27L2 IFI6 IFIH1 IFIT1 IFIT3 IFITM1 IFNGR1 IGFL1 IK IKBKE IL13RA1 IL1R2 IL23A IL36R IL4R IL7R ILF2 IMMT INA IPPK IRAK1 IRF7 ISG15 ITGAE ITPKC IVL JMJD1C JUNB KARS1 KATNA1 KATNB1 KCNJ15 KCNK1 KCNK6 KCTD10 KCTD11 KCTD4 KCTD5 KCTD9 KGD4 KIF13B KIF1B KIF20B KIFC3 KLB KLK10 KLK11 KLK13 KLK5 KLK6 KLK7 KLK8 KLK9 KLRB1 KNOP1 KPNA2 KPNA4 KRT17 KRT23 KRT37 KRT6A KRT6B KRT6C KRT7 KRT73 KRT75 KRT78 KRT79 KRT80 KRTDAP LAIR2 LAP3 LARP7 LAS1L LCE1B LCE1F LCE2A LCE3A LCE3C LCE3D LCE3E LCN2 LDHA LEO1 LEPROTL1 LGMN LIMS1 LIPH LIPM LMAN1 LMNB2 LNX1 LPAR6 LPCAT2 LPXN LRG1 LRP10 LRRC20 LRRC49 LRRC59 LRRC61 LRRC8A LRRC8B LSG1 LSM5 LTB4R LTBR LUC7L3 LY6G6C LYAR LYNX1 LYPD2 LYPD3 LYPD5 LYSET LYSMD3 MACROH2A1 MAGOH MAGOHB MANF MANSC1 MAP2K3 MAP3K8 MAP3K9 MAPK13 MAPK6 MAPK8 MAPKAPK3 MARCHF5 MARCHF7 MAST4 MASTL MATR3 MCFD2 MCL1 MCUR1 MDH1 ME1 MEAF6 MECOM MED18 MED20 MED31 MED8 MED9 MELK METAP1 MFHAS1 MFN1 MFSD11 MFSD6 MIA2 MID1 MINPP1 MIS12 MITD1 MLX MMADHC MMP12 MORF4L2 MOSPD1 MPC1 MPDU1 MPHOSPH10 MPHOSPH6 MPRIP MPZL2 MPZL3 MRPL13 MRPL14 MRPL15 MRPL17 MRPL19 MRPL20 MRPL21 MRPL22 MRPL27 MRPL30 MRPL32 MRPL35 MRPL36 MRPL39 MRPL42 MRPL46 MRPL47 MRPL50 MRPL51 MRPL52 MRPS10 MRPS11 MRPS12 MRPS15 MRPS16 MRPS18C MRPS22 MRPS25 MRPS28 MRPS33 MRPS35 MRPS7 MRS2 MSL3 MSRB1 MTCH2 MTF1 MTO1 MTREX MUCL1 MX1 MX2 MXD1 MYL12B MYL5 NAA10 NAA20 NAA50 NAGK NAPA NAPG NARF NARS1 NCBP1 NCOA4 NCOA7 NDC80 NDUFA1 NDUFA12 NDUFA13 NDUFA2 NDUFA6 NDUFA7 NDUFA9 NDUFAB1 NDUFAF2 NDUFAF4 NDUFAF5 NDUFB1 NDUFB3 NDUFB4 NDUFB9 NDUFC1 NDUFS4 NDUFS5 NDUFS6 NDUFV3 NES NFE2 NHP2 NIFK NIP7 NIPA2 NKG7 NLRP10 NLRX1 NOAZFP NOLC1 NOP10 NOP16 NOP56 NOP58 NPEPPS NPR2 NR2F6 NRBF2 NRIP1 NSDHL NSG1 NUCB2 NUDT2 OAS1 OAS2 OAS3 OASL OCLN ODR4 OLFM1 ORMDL2 OSBPL1A OSTC OSTF1 OTUB1 OTUB2 OVOL1 P2RY11 P4HB PA2G4 PACC1 PAEP PAK1IP1 PANK1 PAQR5 PAQR7 PARP12 PCDH1 PCGF1 PCNX3 PCSK6 PCYT1A PDCD10 PDCD5 PDCD6 PDCL3 PDHB PDIA3 PDIA4 PDIA6 PDXK PDZK1IP1 PEX11A PEX2 PEX3 PGAP2 PGD PGK1 PGRMC1 PHB1 PHLDA2 PHTF2 PI3 PIGA PIGF PIGH PIGO PIGV PIK3C3 PINX1 PIP5K1A PLA2G2F PLA2G3 PLA2G4D PLA2G4E PLA2G7 PLAT PLAUR PLBD1 PLEKHA2 PLEKHB2 PLGRKT PLPP5 PLRG1 PLS3 PLSCR1 PMVK PNLIPRP3 PODNL1 POF1B POLR1B POLR1H POLR2F POLR2H POLR3G PPIB PPIC PPIF PPIL1 PPL PPP1R12C PPP1R7 PPP2R2C PPP2R5C PPT2 PRCP PRDM1 PRELID1 PREPL PRICKLE4 PRKCH PROCR PROM2 PRORP PRP4K PRPF40A PRRG4 PRSS22 PRSS27 PRSS3 PRSS8 PSENEN PSG2 PSMA1 PSMA2 PSMA3 PSMA4 PSMA5 PSMA6 PSMA7 PSMB1 PSMB10 PSMB2 PSMB3 PSMB4 PSMB5 PSMB6 PSMB7 PSMC1 PSMC2 PSMC3 PSMC4 PSMC5 PSMC6 PSMD1 PSMD10 PSMD11 PSMD12 PSMD13 PSMD14 PSMD2 PSMD3 PSMD6 PSMD7 PSMD8 PSME1 PSME2 PSORS1C2 PTAFR PTER PTGER3 PTP4A1 PTPN2 PTPN22 PTPRE PUS3 PUSL1 PXMP4 PYCARD PYDC1 QPCT QSOX1 RAB10 RAB11A RAB18 RAB1A RAB24 RAB25 RAB27B RAB31 RAB35 RAB38 RAB4A RAB5A RAB7A RABGEF1 RABIF RABL3 RAC2 RAET1G RARS1 RASA4 RASAL1 RASSF5 RBBP6 RBM25 RBM39 RBM41 RBM45 RBM47 RBM4B RBM8A RCC1 RDH11 RDH12 RDH16 REEP4 RER1 RGS1 RGS10 RGS2 RGS20 RHCG RHEX RIGI RINT1 RIPK4 RIT1 RMDN1 RNASE7 RND1 RND3 RNF11 RNF111 RNF139 RNF149 RNF170 RNF181 RNF222 RNF31 RPF1 RPF2 RPIA RPL10 RPL11 RPL13 RPL14 RPL15 RPL17 RPL21 RPL22 RPL23A RPL27 RPL27A RPL31 RPL34 RPL35A RPL36 RPL36AL RPL37 RPL41 RPL6 RPL7 RPL7A RPL7L1 RPLP0 RPN1 RPN2 RPP14 RPP40 RPS15 RPS15A RPS19 RPS21 RPS23 RPS27A RPS4X RPS5 RPS6KA4 RPS7 RPS8 RPTN RRM1 RSU1 RTP4 RUFY1 S100A11 S100A12 S100A16 S100A2 S100A7 S100A7A S100A8 S100A9 S100P SAR1A SAR1B SARNP SBNO2 SBSN SCAMP1 SCD SCEL SCFD1 SCNN1A SCNN1D SDHAF2 SDHB SDHD SDR16C5 SDR42E1 SDR9C7 SEC11C SEC14L2 SEC22B SEC23B SEC31B SEC61B SEC61G SEL1L SELENOS SERPINA3 SERPINA9 SERPINB1 SERPINB13 SERPINB2 SERPINB3 SERPINB4 SERPINB6 SERPINB7 SERPINB8 SERPINB9 SERTAD1 SF3B3 SF3B5 SF3B6 SFT2D2 SFXN4 SGK1 SGK2 SHPK SIAH1 SKA2 SKIC8 SLAMF7 SLC10A6 SLC15A1 SLC16A1 SLC16A10 SLC16A6 SLC19A3 SLC23A2 SLC24A3 SLC25A12 SLC25A17 SLC25A25 SLC25A44 SLC25A5 SLC27A4 SLC30A6 SLC31A1 SLC31A2 SLC35A4 SLC35B1 SLC37A2 SLC38A1 SLC39A11 SLC39A2 SLC39A6 SLC39A7 SLC3A2 SLC41A1 SLC4A11 SLC5A1 SLC61A1 SLC6A14 SLC71A1 SLC71A2 SLC7A11 SLC7A5 SLC7A8 SLMAP SLPI SLURP1 SMAP1 SMARCAD1 SMDT1 SMIM12 SMIM14 SNAP29 SNRNP35 SNRPD1 SNRPD3 SNRPF SNRPG SNU13 SNX13 SNX20 SNX24 SNX3 SNX9 SOX11 SOX7 SP1 SPCS1 SPCS2 SPCS3 SPINK6 SPINK7 SPIRE1 SPNS2 SPPL2B SPRR1A SPRR1B SPRR2A SPRR2B SPRR2D SPRR2E SPRR2F SPRR2G SPRR3 SPRR4 SPRTN SPTBN5 SPTLC1 SPTLC2 SPTLC3 SQLE SQOR SRD5A3 SRP19 SRP54 SRP68 SRP72 SRP9 SRPK1 SRPRB SRXN1 SSBP1 SSNA1 SSR1 SSR3 ST6GALNAC1 STAG2 STAM STAM2 STAT3 STAU2 STEAP3 STEAP4 STK38L STS STT3B STX12 STX3 STX5 STXBP6 STYXL1 SUB1 SUCLG1 SUCO SUMO3 SUPT3H SUPT6H SURF4 SUSD6 SYNCRIP TAF13 TAF15 TALDO1 TANGO6 TANK TAOK1 TARS1 TBCA TBXAS1 TCEAL8 TCN1 TCP1 TEC TET2 TEX2 TFG TGFA TGM1 TGM3 TGM5 TGM6 THAP9 THEM6 TIMM10 TIMM13 TIMM17A TIMM50 TIMM8A TIMM8B TIPIN TLE3 TM4SF1 TM4SF19 TM7SF2 TM9SF1 TMBIM6 TMC5 TMCC1 TMCO1 TMED10 TMED2 TMED3 TMED5 TMEM125 TMEM126A TMEM126B TMEM135 TMEM154 TMEM165 TMEM167A TMEM171 TMEM182 TMEM185B TMEM208 TMEM33 TMEM38B TMEM40 TMEM41A TMEM45A TMEM45B TMEM50A TMEM51 TMEM60 TMEM65 TMEM69 TMEM79 TMEM86A TMOD3 TMPRSS11D TMPRSS11F TMPRSS13 TMPRSS4 TNFAIP8 TNPO1 TOM1 TOM1L1 TOMM22 TOMM34 TOMM5 TOP1 TOX4 TPBG TPI1 TPM3 TPM4 TPST2 TPX2 TRA2B TRAM1 TRAPPC2L TRAPPC3 TRAPPC6B TREM1 TREX2 TRIAP1 TRIM13 TRIM21 TRIM22 TRIM25 TRIM38 TRIM69 TRMT13 TRPS1 TRPT1 TRPV3 TRUB1 TSPAN17 TSPAN6 TSPO TST TTC1 TTC22 TTC39A TTC39B TTC9 TUBB2A TUBB6 TUBG1 TUT7 TWF1 TXN TXNDC5 TXNL1 TXNL4B TXNRD1 TYRO3 UBA6 UBB UBC UBE2A UBE2D3 UBE2E1 UBE2E2 UBE2G1 UBE2G2 UBE2H UBE2I UBE2J2 UBE2K UBE2L3 UBE2L6 UBE2M UBE2N UBE2T UBE2V2 UBL3 UBL5 UBR4 UCHL3 UEVLD UFD1 UFM1 UNC93A UPF2 UPF3B UQCR10 UQCR11 UQCRB UQCRC2 UQCRFS1 UQCRH UQCRQ USO1 USP18 USP2 USP3 USP38 USP8 UTP11 UTP14A UTP15 UTP3 UTP4 UTP6 UXS1 VAPA VCP VDAC1 VDAC2 VDAC3 VN1R2 VPS25 VPS26A VPS37B VRK2 VSNL1 VTA1 VTI1A VWA3A WARS1 WDR1 WDR12 WDR20 WDR26 WDR33 WDR45 WDR53 WDR55 WFDC12 WFDC5 WHR1 WTAP WWTR1 XAF1 XG XKRX XPO7 YIF1B YIPF1 YKT6 YOD1 ZBTB7C ZBTB8B ZC3H12A ZC3H13 ZC3H15 ZCCHC10 ZCCHC17 ZCCHC9 ZDHHC13 ZDHHC21 ZDHHC6 ZFAND2A ZFAND6 ZMPSTE24 ZNF101 ZNF133 ZNF185 ZNF217 ZNF24 ZNF267 ZNF410 ZNF426 ZNF473 ZNF562 ZNF589 ZNF607 ZNF662 ZNF763 ZNF770 ZNF800 ZNF813 ZNHIT3 ZSCAN31 ZSWIM4 ZWILCH
Column: srep22745-s5.xls-f-Unnamed_30
Caption: Supplementary dataset 4

Genes (233): AAMDC ABCA5 ACKR1 ADH1B ADRB2 AGR3 AKAP9 ANKRD33B ANKRD50 AP1B1 APOD APOE ARHGEF26 ARL9 ASPA ATL1 BGN BMPR2 BTBD16 BTC BTN3A1 C10orf67 C14orf132 C3 C5orf46 CAB39L CAV1 CCDC14 CCDC146 CCL27 CCND1 CDON CFAP300 CFH CLDN8 CLEC3B CNTNAP3 CNTNAP3B COBL COL14A1 COL17A1 COL1A2 COL21A1 COL27A1 CRABP1 CRIM1 CRIP1 CTDSPL2 CXCL12 CXCL14 CYB561A3 CYBRD1 CYP39A1 DAAM1 DCN DEPP1 DHX15 DLC1 DMD ECM2 EDNRB EIF2A ELMO2 EMX2 EPB41L4B ESYT2 ETV7 EVI5 FAM107A FAM13A FAM156A FAM76A FAR1 FBLN1 FGGY FILIP1L FKBP5 FMOD FXYD6-FXYD2 GAS1 GATA3 GGT5 GJB4 GLT8D2 GPRC5C HBA2 HELZ HMGB1 HOXC10 HPGDS HSD11B1 IFT80 IGFBP5 IGFL2 IL11RA IL17RE IL33 INSYN2A ISLR ITM2A JAM3 KCNMB4 KCTD12 KIT KLF9 KLK1 KMT2C KRT31 KRT77 LAMA3 LAMB4 LAMC2 LAMTOR4 LCE5A LGI4 LMCD1 LRP4 LRPPRC LSAMP LSP1 LYPD6B LYRM7 LYST MAGED1 MAGI1 MAMDC2 MCF2L MEGF6 MFAP4 MIA MITF MMP2 MOSPD2 MXRA5 NAALADL2 NCOA4 NDFIP2 NEDD9 NFIX NINJ1 NISCH NPHP4 NR1D1 NR1I3 NRN1 NTM OGA OLFML3 ORAI1 PAMR1 PAPLN PATJ PCM1 PDE4DIP PDGFRA PDGFRB PHF3 PHYHD1 PHYHIP PKD1 PLLP PLP1 PLPP3 PMP22 POSTN PPFIBP2 PPM1A PPM1M PPP1R3B PRELP PSCA RAB30 RAB33B RAI14 RBPJ RCN3 RETREG1 RFX3 RGMB RIN1 RLN2 SACK1E SAPCD1 SDC2 SELENOM SERP1 SERPINB7 SETD2 SGPL1 SLC35B2 SNCG SNX18 SORBS1 SOX6 SPAG1 SPOUT1 SPSB1 SYNE1 SYT8 TACC1 TACC2 TCTN2 TFPI TGFBI THSD4 TIMP3 TNNT1 TNS1 TNS4 TPM2 TPPP TRPM7 TSC22D3 TTC21B TTC38 TUT4 TYSND1 UGT3A2 VGLL3 WEE1 WNT7B ZBTB20 ZNF141 ZNF260 ZNF274 ZNF320 ZNF415 ZNF43 ZNF514 ZNF652 ZNF677 ZNF703 ZNF880
Column: srep22745-s5.xls-g-Table_S4_Analysis_of_downregulated_genes_from_the_group-wise_comparison_of_PLvsPN_with_DAVID
Caption: Supplementary dataset 4

Genes (71): ACKR1 AGR3 BGN BTN3A1 C14orf132 C5orf46 CDON COL14A1 COL1A2 COL21A1 COL27A1 CRIM1 DCN ECM2 ESYT2 ETV7 FAM156A FMOD GATA3 GLT8D2 GPRC5C IGFL2 IL11RA IL17RE ISLR ITM2A JAM3 KCNMB4 KLF9 LSAMP LYPD6B MAMDC2 MOSPD2 MXRA5 NAALADL2 NFIX NINJ1 NR1D1 NR1I3 NRN1 NTM OLFML3 PCM1 PDE4DIP PHF3 PLLP PLP1 PMP22 POSTN PRELP PSCA RETREG1 RGMB SDC2 SYT8 TACC1 TACC2 TCTN2 UGT3A2 ZBTB20 ZNF141 ZNF260 ZNF274 ZNF320 ZNF415 ZNF43 ZNF514 ZNF652 ZNF677 ZNF703 ZNF880
Column: srep22745-s5.xls-g-Unnamed_30
Caption: Supplementary dataset 4

Paper: PMC4792137 (part 6 of 7)
